Paper: PMC11756007
Gene lists read by software from the paper's tables and supplementary files (Rummagene). Names were converted to human gene symbols, whatever the organism studied; row order is not kept.

Column: 99662.nxml-Table_2-Findings_1
Genes (5): KIT MME TFE3 SMN1 CD34
